Paper: PMC11023532
Gene lists read by software from the paper's tables and supplementary files (Rummagene). Names were converted to human gene symbols, whatever the organism studied; row order is not kept.

Column: sciadv.adk8805_sm.pdf-9-Gene
Genes (39): ABCA1, ACVR1, ACVR1B, ACVR1C, ACVR2A, ACVR2B, ACVRL1, ADCYAP1, ADCYAP1R1, ADIPOQ, ADIPOR1, ADIPOR2, ADM, ADM2, ADORA1, ADORA2A, ADORA2B, ADORA3, ADRA1A, ADRA1B, ADRA1D, ADRA2A, ADRA2B, ADRA2C, ADRB1, ADRB2, ADRB3, AGRN, AGRP, AGT, AGTR1, AGTR2, AKR1B1, AKR1C3, AKR1D1, ALB, ALCAM, ALDH1A1, ALDH1A2

Column: sciadv.adk8805_sm.pdf-9-Gene_1
Genes (39): CD226, CD244, CD248, CD27, CD274, CD276, CD28, CD320, CD34, CD36, CD38, CD40, CD40LG, CD44, CD46, CD47, CD48, CD52, CD55, CD58, CD6, CD70, CD72, CD74, CD80, CD86, CD8B, CD93, CD96, CDH1, CDH2, CDH3, CDH5, CDH6, CDH7, CDON, CEACAM1, CEACAM5, CEACAM6

Column: sciadv.adk8805_sm.pdf-9-Gene_2
Genes (39): CYP11B1, CYP11B2, CYP17A1, CYP19A1, CYP21A2, CYP27B1, CYP3A4, CYSLTR1, CYSLTR2, DAG1, DAGLA, DAGLB, DBH, DCC, DDC, DHCR24, DHCR7, DHH, DHRS9, DIO3, DKK1, DKK2, DLK1, DLL1, DLL3, DLL4, DPEP1, DPEP2, DPEP3, DPP4, DRD1, DRD2, DRD3, DRD4, DRD5, DSC1, DSC2, DSC3, DSCAM

Column: sciadv.adk8805_sm.pdf-9-Gene_3
Genes (39): GABRG2, GABRQ, GAD1, GAD2, GAL, GALP, GALR1, GALR2, GALR3, GAS1, GAS6, GAST, GCG, GDF10, GDF11, GDF2, GDF3, GDF6, GDF9, GDNF, GFRA1, GFRA2, GFRA3, GFRA4, GGT1, GH1, GH2, GHR, GHRH, GHRHR, GHRL, GHSR, GIP, GIPR, GJA1, GJA3, GJA5, GJC1, GLG1

Column: sciadv.adk8805_sm.pdf-9-Gene_4
Genes (39): IFNGR2, IFNK, IFNW1, IGF1, IGF1R, IGF2, IGF2R, IGFBP3, IGFL1, IGFL2, IHH, IL10, IL10RA, IL10RB, IL11, IL11RA, IL12A, IL12B, IL12RB1, IL12RB2, IL13, IL13RA1, IL13RA2, IL15, IL15RA, IL17A, IL17C, IL17F, IL17RA, IL17RB, IL17RC, IL17RE, IL18, IL18R1, IL18RAP, IL19, IL1A, IL1B, IL38

Column: sciadv.adk8805_sm.pdf-9-Gene_5
Genes (39): LHB, LHCGR, LIF, LIFR, LILRA4, LILRB1, LILRB2, LILRB4, LIPA, LRFN4, LRFN5, LRP4, LRP5, LRP6, LRP8, LRPAP1, LRRC4B, LRRC4C, LRRTM1, LRRTM2, LRRTM3, LRRTM4, LTA, LTA4H, LTB, LTB4R, LTB4R2, LTBR, LTC4S, MADCAM1, MC1R, MC2R, MC3R, MC4R, MC5R, MCAM, MCHR1, MCHR2, MDK

Column: sciadv.adk8805_sm.pdf-9-Gene_6
Genes (39): PLXND1, PMCH, PNMT, PNOC, PODXL, PODXL2, POMC, PPARA, PPARD, PPARG, PPBP, PPIA, PPY, PRL, PRLH, PRLHR, PRLR, PRNP, PROC, PROCR, PROK1, PROK2, PROKR1, PROKR2, PSAP, PSPN, PTCH1, PTCH2, PTGDR, PTGDS, PTGER1, PTGER2, PTGER3, PTGER4, PTGES, PTGES2, PTGES3, PTGFR, PTGIR

Column: sciadv.adk8805_sm.pdf-9-Gene_7
Genes (39): CRIPTO, SLC6A8, SLC6A9, SLIT1, SLIT2, SLITRK1, SLITRK2, SLITRK3, SLITRK4, SLITRK5, SLITRK6, SORL1, SORT1, SOSTDC1, SPN, SPP1, SRD5A1, SRD5A2, SST, SSTR1, SSTR2, SSTR3, SSTR4, SSTR5, STRA6, SULT1A1, SULT1E1, SULT2A1, SUSD2, TAAR1, TAC1, TAC3, TACR1, TACR2, TACR3, TAX1BP3, TBXA2R, TBXAS1, TEK

Column: sciadv.adk8805_sm.pdf-10-ALDH1A3
Genes (40): ALK, ALOX12, ALOX5, ALOX5AP, AMH, AMHR2, AMN, ANGPT1, ANGPT2, ANGPT4, ANXA1, APLN, APLP2, APOA1, APOA2, APOB, APOE, APP, AR, AREG, ARTN, ATP6AP2, AVP, AVPR1A, AVPR1B, AVPR2, AXL, B2M, BCR, BDKRB1, BDKRB2, BDNF, BMP10, BMP15, BMP2, BMP4, BMP5, BMP6, BMP7, BMP8A

Column: sciadv.adk8805_sm.pdf-10-CEACAM8
Genes (40): CEL, CELSR3, CER1, CGA, CGB1, CGB2, CGB7, CHAT, CHL1, CHRM1, CHRM2, CHRM3, CHRM4, CHRM5, CHRNA1, CHRNA2, CHRNA3, CHRNA4, CHRNA5, CHRNA6, CHRNB1, CHRNB2, CHRNB3, CHRNB4, CHRND, CHRNE, CHRNG, CLCF1, CLEC2A, CLEC2B, CLEC2D, CLEC4M, CLSTN1, CLSTN2, CLSTN3, CLU, CMKLR1, CNR1, CNR2, CNTFR

Column: sciadv.adk8805_sm.pdf-10-DSG1
Genes (40): DSG2, EBI3, EDN1, EDN2, EDN3, EDNRA, EDNRB, EFNA1, EFNA2, EFNA3, EFNA4, EFNA5, EFNB1, EFNB2, EFNB3, EGF, EGFR, ENTPD1, EPB41L1, EPGN, EPHA1, EPHA2, EPHA3, EPHA4, EPHA5, EPHA7, EPHA8, EPHB1, EPHB2, EPHB3, EPHB4, EPHB6, EPO, EPOR, ERBB2, ERBB3, ERBB4, EREG, ESAM, ESR1

Column: sciadv.adk8805_sm.pdf-10-GLP1R
Genes (40): CMKLR2, GLP2R, GLRA1, GLRA2, GLRB, GLS, GLS2, GNRH1, GNRH2, GNRHR, GP1BA, GP1BB, GPC3, GPHA2, GPHB5, GPR143, GPR15, GPR151, GPR17, GPR37, GPR37L1, GPR39, GPR55, GPR75, GRIA1, GRIA2, GRIA3, GRIA4, GRID2, GRIK1, GRIK2, GRIK3, GRIK4, GRIK5, GRIN1, GRIN2A, GRIN2B, GRIN2C, GRIN2D, GRM1

Column: sciadv.adk8805_sm.pdf-10-IL1R1
Genes (40): IL1R2, IL1RAP, IL1RAPL1, IL1RN, IL2, IL20, IL20RA, IL20RB, IL21, IL21R, IL22, IL22RA1, IL23A, IL23R, IL24, IL25, IL26, IL27, IL27RA, IL2RA, IL2RB, IL2RG, IL3, IL33, IL33R, IL36R, IL4, IL4R, IL5, IL5RA, IL6, IL6R, IL6ST, IL7, IL7R, IL9, INHA, INHBA, INHBB, INHBC

Column: sciadv.adk8805_sm.pdf-10-MERTK
Genes (40): MET, MICB, MLN, MLNR, MMP2, MPL, MPZL1, MST1, MST1R, MSTN, MTNR1A, MTNR1B, MUSK, NCAM1, NCR3, NDP, NELL2, NGFR, NLGN1, NLGN2, NLGN3, NLGN4X, NLGN4Y, NMB, NMBR, NMU, NMUR1, NMUR2, NODAL, NOTCH1, NOTCH2, NOTCH3, NOTCH4, NPB, NPBWR1, NPBWR2, NPFF, NPFFR1, NPFFR2, NPPA

Column: sciadv.adk8805_sm.pdf-10-PTGIS
Genes (40): PTH, PTH2R, PTHLH, PTN, PTPRC, PTPRD, PTPRF, PTPRS, PTPRZ1, PVR, PYY, RAET1E, RAET1G, RAMP1, RAMP2, RAMP3, RARA, RARB, RARG, RARRES2, RBP4, RELN, REN, RET, RLN1, RLN2, RLN3, RNASET2, ROBO1, ROBO2, ROBO3, ROR1, ROR2, RORA, RORB, RORC, RSPO1, RSPO2, RSPO3, RTN4R

Column: sciadv.adk8805_sm.pdf-10-TF
Genes (40): TFR2, TFRC, TG, TGFA, TGFB1, TGFB2, TGFB3, TGFBR1, TGFBR2, TGFBR3, TGM2, THBD, THBS1, THBS2, THPO, THRA, THRB, THY1, TLR8, TNC, TNF, TNFRSF10A, TNFRSF10B, TNFRSF10C, TNFRSF10D, TNFRSF11A, TNFRSF11B, TNFRSF12A, TNFRSF13B, TNFRSF13C, TNFRSF14, TNFRSF17, TNFRSF18, TNFRSF1A, TNFRSF1B, TNFRSF21, TNFRSF25, TNFRSF4, TNFRSF8, TNFRSF9

Column: sciadv.adk8805_sm.pdf-11-BMPR1A
Genes (39): BMPR1B, BMPR2, BOC, BSG, BST2, BTC, BTLA, C1QL1, C1QL2, C1QL3, C1QL4, C3, C3AR1, C5, C5AR1, CADM1, CADM3, CADM4, CALCA, CALCB, CALCR, CALCRL, CATSPER1, CATSPER2, CATSPER3, CATSPER4, CBLN1, CBR1, CCK, CCKAR, CCKBR, CCL1, CCL11, CCL13, CCL15, CCL16, CCL17, CCL18, CCL19

Column: sciadv.adk8805_sm.pdf-11-CNTN1
Genes (40): COL10A1, COL11A1, COL11A2, COL12A1, COL13A1, COL14A1, COL15A1, COL16A1, COL17A1, COL18A1, COL19A1, COL1A1, COL1A2, COL20A1, COL21A1, COL22A1, COL24A1, COL27A1, COL2A1, COL3A1, COL4A1, COL4A2, COL4A3, COL4A4, COL4A5, COL4A6, COL5A1, COL5A2, COL5A3, COL6A1, COL6A2, COL6A3, COL6A6, COL7A1, COL8A1, COL8A2, COL9A1, COL9A2, COL9A3, CR2

Column: sciadv.adk8805_sm.pdf-11-ESR2
Genes (40): F10, F11R, F2, F2R, F2RL2, F2RL3, FAS, FASLG, FBN1, FCER2, FCGRT, FDX1, FDXR, FGA, FGB, FGF1, FGF10, FGF17, FGF19, FGF2, FGF20, FGF21, FGF22, FGF23, FGF3, FGF4, FGF5, FGF6, FGF7, FGF8, FGF9, FGFR1, FGFR2, FGFR3, FGFR4, FGG, FGL1, FLRT1, FLRT2, FLRT3

Column: sciadv.adk8805_sm.pdf-11-GRM2
Genes (40): GRM3, GRM4, GRM5, GRM6, GRM7, GRM8, GRP, GRPR, HAVCR2, HBEGF, HCRT, HCRTR1, HCST, HDC, HEBP1, HFE, HGF, HHIP, HLA-A, HLA-B, HLA-C, HLA-E, HLA-F, HLA-G, HRH1, HRH2, HRH3, HRH4, HSD17B1, HSD17B12, HSD17B3, HSD17B6, HSD3B1, HTR1A, HTR1B, HTR1D, HTR1E, HTR1F, HTR2A, HTR2B

Column: sciadv.adk8805_sm.pdf-11-INHBE
Genes (40): INS, INSL3, INSL5, INSR, ITGA1, ITGA10, ITGA11, ITGA2, ITGA2B, ITGA3, ITGA4, ITGA5, ITGA6, ITGA7, ITGA8, ITGA9, ITGAD, ITGAE, ITGAL, ITGAM, ITGAV, ITGAX, ITGB1, ITGB2, ITGB3, ITGB4, ITGB5, ITGB6, ITGB7, ITGB8, JAG1, JAG2, JAM2, JAM3, KDR, KIR2DL1, KIR2DL3, KIR3DL1, KIR3DL2, KISS1

Column: sciadv.adk8805_sm.pdf-11-NPR1
Genes (40): NPSR1, NPW, NPY, NPY1R, NPY2R, NPY5R, NR1H2, NR1H3, NR1H4, NR1I2, NR3C1, NR3C2, NRCAM, NRG1, NRG2, NRG3, NRG4, NRP1, NRP2, NRTN, NRXN1, NRXN2, NRXN3, NT5E, NTF3, NTN1, NTN4, NTRK1, NTRK2, NTRK3, NTS, NTSR1, NTSR2, NXNL1, OLR1, OMD, OPRD1, OPRK1, OPRL1, OPRM1

Column: sciadv.adk8805_sm.pdf-11-RXFP1
Genes (40): RXFP2, RXFP3, RXFP4, RXRA, RXRB, RXRG, RYK, SAA1, SCARA5, SCT, SCTR, SDC1, SDC2, SELE, SELL, SELP, SELPLG, SEMA3A, SEMA3C, SEMA3E, SEMA3F, SEMA4A, SEMA4C, SEMA4D, SEMA4G, SEMA5A, SEMA6A, SEMA6D, SEMA7A, SFRP1, SFRP2, SFRP4, SFRP5, SFTPD, SHH, SHMT1, SHMT2, SIGIRR, SIGLEC1, SIGLEC10

Column: sciadv.adk8805_sm.pdf-11-TNFSF10
Genes (40): TNFSF11, TNFSF12, TNFSF13B, TNFSF14, TNFSF15, TNFSF18, TNFSF4, TNFSF8, TNFSF9, TPH1, TPH2, TPO, TREM2, TREML2, TRH, TRHR, TSHB, TSHR, TSLP, TULP1, TYR, TYRO3, TYROBP, UCN, UCN2, UCN3, ULBP1, ULBP2, ULBP3, UNC5A, UNC5B, UNC5C, UNC5D, UTS2, UTS2R, VASN, VCAM1, VDR, VEGFA, VEGFB

Column: sciadv.adk8805_sm.pdf-12-CCL2
Genes (32): CCL20, CCL21, CCL22, CCL23, CCL24, CCL25, CCL26, CCL27, CCL28, CCL3, CCL4, CCL5, CCL7, CCL8, CCR1, CCR10, CCR2, CCR3, CCR4, CCR5, CCR6, CCR7, CCR8, CD160, CD177, CD1B, CD1D, CD2, CD200, CD200R1, CD209, CD22

Column: sciadv.adk8805_sm.pdf-12-CRABP2
Genes (32): CRH, CRHR1, CRHR2, CRTAM, CSF1, CSF1R, CSF2, CSF2RB, CSF3, CSF3R, CSPG4, CTLA4, CTSG, CUBN, CX3CL1, CX3CR1, CXCL1, CXCL10, CXCL11, CXCL12, CXCL13, CXCL14, CXCL16, CXCL2, CXCL3, CXCL5, CXCL6, CXCL9, CXCR3, CXCR4, CXCR6, CYP11A1

Column: sciadv.adk8805_sm.pdf-12-FLT1
Genes (32): FLT3, FLT3LG, FLT4, FN1, FPR1, FRZB, FSHB, FSHR, FTH1, FTL, FZD1, FZD10, FZD2, FZD3, FZD4, FZD5, FZD6, FZD7, FZD8, FZD9, GABBR1, GABBR2, GABRA1, GABRA2, GABRA3, GABRA4, GABRA5, GABRA6, GABRB2, GABRB3, GABRD, GABRE

Column: sciadv.adk8805_sm.pdf-12-HTR2C
Genes (32): HTR3A, HTR3B, HTR3C, HTR3D, HTR3E, HTR4, HTR5A, HTR6, HTR7, IAPP, ICAM1, ICAM2, ICAM3, ICAM4, ICOS, ICOSLG, IFNA1, IFNA10, IFNA14, IFNA16, IFNA17, IFNA2, IFNA21, IFNA5, IFNA6, IFNA7, IFNA8, IFNAR1, IFNAR2, IFNB1, IFNG, IFNGR1

Column: sciadv.adk8805_sm.pdf-12-KISS1R
Genes (32): KIT, KITLG, KL, KLB, KLRB1, KLRC1, KLRC2, KLRC3, KLRD1, KLRF1, KLRG1, KLRK1, KNG1, KREMEN1, KREMEN2, L1CAM, LAG3, LAIR1, LAMA2, LAMA3, LAMC1, LCK, LCN2, LEFTY1, LEFTY2, LEP, LEPR, LGALS3, LGALS9, LGR4, LGR5, LGR6

Column: sciadv.adk8805_sm.pdf-12-OSM
Genes (32): OSMR, OXER1, OXT, OXTR, P4HB, PDCD1, PDCD1LG2, PDGFA, PDGFB, PDGFC, PDGFD, PDGFRA, PDGFRB, PDYN, PENK, PF4, PGF, PGR, PI16, PIGR, PILRA, PLA2G2A, PLAU, PLAUR, PLG, PLXNA1, PLXNA2, PLXNA3, PLXNB1, PLXNB2, PLXNB3, PLXNC1

Column: sciadv.adk8805_sm.pdf-12-SIRPA
Genes (32): SIRPB1, SIRPG, SLC10A4, SLC16A1, SLC17A6, SLC17A7, SLC17A8, SLC18A1, SLC18A2, SLC18A3, SLC1A1, SLC1A2, SLC1A3, SLC1A5, SLC1A6, SLC1A7, SLC22A17, SLC29A1, SLC29A2, SLC29A3, SLC29A4, SLC32A1, SLC5A7, SLC6A1, SLC6A11, SLC6A12, SLC6A13, SLC6A2, SLC6A3, SLC6A4, SLC6A5, SLC6A6

Column: sciadv.adk8805_sm.pdf-12-VEGFC
Genes (28): VIP, VIPR1, VIPR2, VLDLR, VTN, VWF, WIF1, WNT1, WNT10A, WNT11, WNT16, WNT2, WNT2B, WNT3, WNT3A, WNT4, WNT5A, WNT5B, WNT6, WNT7A, WNT7B, WNT8A, WNT8B, WNT9A, WNT9B, XCL1, XCL2, XCR1
